Source: Rummagene, which extracts columns of genes from supplementary tables. Genes are given as human symbols even where the study used another organism, and not in the table's order.

Genes (20): ANKRD55, BACH2, BCL10, CD86, CLEC16A, CMC1, EVI5, GALC, IL12A, IL2RA, IQCB1, JARID2, PITPNM2, PLEK, SATB1, SLC30A7, SP140, TAGAP, ZMIZ1, ZNF438
Column: v1.xml-Table_2-Unnamed_2

Paper: PMC5878964
